Paper: PMC7657551
Gene lists read by software from the paper's tables and supplementary files (Rummagene). Names were converted to human gene symbols, whatever the organism studied; row order is not kept.

Column: pone.0242094.s001.docx-1-Gene
Caption: antibodies against b-tubulin, α-fetoprotein and fibronectin. The methods are described in more detail in **S1 File**  (DOCX)  Click here for additional data file
Genes (5): B2M FOXD3 GAPDH NANOG POU5F1
